Paper: PMC9520597
Source: Rummagene, which extracts columns of genes from supplementary tables. Genes are given as human symbols even where the study used another organism, and not in the table's order.

Column: DataSheet_2.xlsx-Sheet1-Pro_Genes
Caption: n = 37, p < 0.01, as shown in Figure 2A and listed in **Supplementary Table 2**  Click here for additional data file
Genes (55): JKAMP, BRME1, FOXA3, EIF3G, SAMSN1, WNT5B, NANOS3, MIB1, BST2, NDUFA10, CRHBP, GMFG, SLC35G1, CDK5, IDNK, RNF135, CR2, WDR19, RAB19, CRACDL, THEM4, SLAMF1, IL18R1, SH3YL1, DENND2D, IMMT, B3GNT2, LGALS9, PPM1D, AKNA, LGALS3, L2HGDH, RBKS, FUCA1, OGFR, CCDC126, SYAP1, HPSE, PSMD1, ETV7, PTK2B, ACTR10, ZNF317, DNAH6, TRIM69, HNRNPA1, MMUT, AKAP7, POGLUT1, OAS3, RTN4IP1, TRIM21, HSH2D, CARNMT1, FASTKD1

Column: DataSheet_2.xlsx-Sheet1-Con_Genes
Caption: n = 37, p < 0.01, as shown in Figure 2A and listed in **Supplementary Table 2**  Click here for additional data file
Genes (179): CNOT2, SPSB4, KRT79, PXDN, MYOD1, AHCTF1, OR2A12, OR52B2, ITIH2, PAOX, LRRC7, ONECUT1, OR4M2, FAM219B, INHBA, LOX, SGSM2, PIF1, LRRTM3, MPP4, NYAP1, LSS, TYR, PRSS53, MYH1, ST8SIA2, TUBB3, IREB2, SERPINE1, MYH8, TAS2R19, XIRP1, TINAGL1, HOMER3, DCUN1D2, CREG2, SPATA31A1, XAGE2, KCNQ3, RCN2, ITGAV, ZNF160, MROH1, P4HA3, SAMD14, GNAT1, BRSK2, SLCO1A2, ADRA1B, ADAMTS9, LEPROT, DCBLD1, FHL3, CHSY3, FSTL3, GRB10, CRISP2, SULF2, PRDM7, SPDYE4, MSANTD1, FMR1NB, GABRA6, HTR2C, CDH6, CNTNAP5, AMIGO3, CDK5RAP1, EMX2, MED12L, TTYH3, PDPR, SLC7A8, PGF, LRRTM1, GPR78, CACNA1G, DCAF4L2, TEX19, GNA12, HEY1, DPRX, CHD3, LOXL2, SCD, GPC3, IFNA13, PRR20E, PTPN14, SNX12, STC2, PDZD7, COL7A1, ST8SIA5, VSIG10L, C5orf46, ADAMTS12, GALNTL5, TMCO2, UCN2, PPFIA4, CCDC88B, MAGED4, RUNX1, FGF20, ABTB2, GPR173, RUNX2, GAD1, TAS2R9, ACTN2, CYB5R3, OR51B5, SCCPDH, GPR157, HLA-DQA2, KRTAP24-1, RSKR, TP53BP2, GALNT13, ANGPT2, GARIN5B, BPIFC, PDGFB, SYT9, PCDHB4, HELT, SPAG9, CAMK2A, STOML1, C8orf58, LGALS1, WNT5A, HPX, POFUT2, AWAT2, MAGEL2, RGPD6, NPAS3, CSF3, ANXA8, SYPL2, C1QTNF5, CGB8, RTL9, VGLL2, NKAIN4, NEUROG2, LCTL, IGF2, MMP14, BMP1, IGLON5, VWA3A, MAGEC1, PLPPR3, SLC25A18, ITIH3, SLC35E4, CRHR1, DGKI, LIN7A, KNG1, OR2V1, STK3, SGCZ, WNT7A, TIMP2, CENPT, ABCB5, CELF4, SPMAP2, ITGA5, MAGEB1, ROS1, SGCG, OR2A5, MYO1H, CIMIP7

Column: DataSheet_5.xlsx-Sheet1-Unnamed_1
Caption: 154 Con genes across 31 subgroups, as illustrated in Figure 5A and detailed in **Supplemental Table 5**  Click here for additional data file
Genes (204): CCDC126, TRIM69, LRRC7, PTK2B, HLA-DQA2, TIMP2, PPM1D, ZNF317, BRSK2, ACTR10, EMX2, CR2, CELF4, CAMK2A, B3GNT2, AMIGO3, SLAMF1, SERPINE1, NANOS3, TTYH3, DNAH6, PAOX, GNAT1, GPR173, CRHBP, RUNX2, LSS, CHD3, PCDHB4, KRT79, LOXL2, WNT7A, HNRNPA1, ITIH3, RTN4IP1, BRME1, ONECUT1, MED12L, ABTB2, CNTNAP5, TINAGL1, ADRA1B, MIB1, ADAMTS9, FASTKD1, IL18R1, P4HA3, SH3YL1, FOXA3, GMFG, ZNF160, L2HGDH, SAMSN1, MSANTD1, ABCB5, ST8SIA2, SAMD14, SYT9, OGFR, DENND2D, MAGEL2, HPX, FGF20, SULF2, CHSY3, LEPROT, LGALS3, POGLUT1, SLC7A8, CACNA1G, FHL3, ITGA5, SGSM2, SGCZ, TAS2R19, SPMAP2, STK3, RUNX1, MMP14, JKAMP, UCN2, GRB10, GAD1, COL7A1, TMCO2, RGPD6, TEX19, RAB19, SGCG, MROH1, PRSS53, AKNA, SLC35G1, C5orf46, KNG1, AWAT2, CCDC88B, CDK5RAP1, RCN2, FUCA1, GPR157, NPAS3, C1QTNF5, VSIG10L, SCCPDH, HPSE, PGF, DCBLD1, DCUN1D2, FAM219B, HEY1, LCTL, CDK5, HTR2C, WNT5B, CNOT2, AHCTF1, RBKS, HOMER3, ROS1, MPP4, PTPN14, PPFIA4, PDGFB, STC2, CENPT, CREG2, ITIH2, POFUT2, VWA3A, WDR19, FSTL3, C8orf58, SPSB4, STOML1, DPRX, SPDYE4, AKAP7, LIN7A, PDPR, BMP1, CGB8, TRIM21, RNF135, CRACDL, ANXA8, SNX12, ANGPT2, CRISP2, IMMT, MAGED4, GPR78, XIRP1, GALNT13, ADAMTS12, SLC35E4, LRRTM1, PSMD1, IDNK, SLCO1A2, SCD, HSH2D, LOX, MMUT, OAS3, BST2, CYB5R3, SYPL2, XAGE2, HELT, MYH1, NKAIN4, LGALS9, PXDN, LGALS1, IREB2, MYO1H, WNT5A, SLC25A18, KCNQ3, DGKI, NYAP1, PDZD7, IGLON5, GNA12, THEM4, TUBB3, ACTN2, ST8SIA5, PIF1, NDUFA10, SYAP1, GPC3, RSKR, CSF3, ITGAV, CRHR1, CDH6, EIF3G, PRDM7, INHBA, TP53BP2, ETV7, SPAG9
